Paper: PMC8278330
Gene lists read by software from the paper's tables and supplementary files (Rummagene). Names were converted to human gene symbols, whatever the organism studied; row order is not kept.

Column: Table_2.xlsx-ENCORI_hg19_CLIP-seq_miRNA-targ-Unnamed_2; Table_2.xlsx-ENCORI_hg19_CLIP-seq_miRNA-targ-Unnamed_3
Caption: Click here for additional data file
Genes (37): ABCC1, ARIH1, BSDC1, CDH3, CEP85, CNBP, ELK1, EML2, ENG, ERG28, FAM53C, FBXL20, FNDC3A, FZD5, GPI, HNRNPA2B1, LARP1, LRRC20, METAP1, OXSR1, PALM, PAX8, PPP1R3F, PTBP1, RALGPS2, RAP2A, RARG, RPS6KA3, SEC63, SH3BP4, SRPRA, SYS1, TLN1, TNC, UBE2O, VLDLR, VPS39
